Paper: PMC5710926
Source: Rummagene, which extracts columns of genes from supplementary tables. Genes are given as human symbols even where the study used another organism, and not in the table's order.

Column: oncotarget-08-91316.nxml--Gene_Symbol
Caption: A total of 24**1**  The top 10 most significantly up- or down-regulated DEGsST6GAL2COL10A1AMIGO2CDKN2BCLEC18AIL11NOX4TSPAN2CDH2SERPINE1SEPP1FMO2ITGB8NTRK2STC1MESTFOXQ1FMO3AKR1C1CFD
Genes (20): STC1 COL10A1 FMO3 CLEC18A FMO2 TSPAN2 ITGB8 CDKN2B ST6GAL2 CDH2 FOXQ1 NTRK2 MEST CFD IL11 AMIGO2 SELENOP SERPINE1 AKR1C1 NOX4
